Paper: PMC6219056
Gene lists read by software from the paper's tables and supplementary files (Rummagene). Names were converted to human gene symbols, whatever the organism studied; row order is not kept.

Column: 13071_2018_3148_MOESM1_ESM.xlsx-Sheet1-Gene1
Caption: Interactome3D analysis detected 36 interactions between human Rab**1**  Table S1. List of all interactions with its respective total energy for the WildType (P61026 - Rab10), Total Energy Mutant (rFgRab10 sequence aligned to P61026) and the difference of the previous values. (XLSX 10 kb)
Genes (8): CHM, CHML, GDI1, GDI2, RAB10, RAB19, RAB8A, RABIF

Column: 13071_2018_3148_MOESM1_ESM.xlsx-Sheet1-Gene2
Genes (7): MICAL3, MICALL1, RAB10, RAB12, RAB35, RAB39A, RAB6C
